Source: Rummagene, which extracts columns of genes from supplementary tables. Genes are given as human symbols even where the study used another organism, and not in the table's order.

Genes (351): AAK1 ABL2 ACVR1 ACVR1B ACVR2A ACVR2B ACVRL1 AKT1 AKT2 AKT3 ALK ANKK1 AURKA AURKB AURKC AXL BLK BMP2K BMPR1A BMPR1B BMPR2 BMX BRAF BRSK1 BRSK2 BTK BUB1 CAMK1 CAMK1D CAMK1G CAMK2A CAMK2B CAMK2D CAMK2G CAMK4 CAMKK1 CAMKK2 CASK CDC42BPA CDC42BPB CDC42BPG CDK11A CDK11B CDK13 CDK14 CDK15 CDK16 CDK17 CDK18 CDK2 CDK3 CDK5 CDK7 CDK8 CDK9 CDKL1 CDKL2 CDKL3 CDKL5 CHEK1 CHEK2 CHUK CILK1 CIT CLK1 CLK2 CLK3 CLK4 COQ8A COQ8B CSF1R CSK CSNK1A1 CSNK1A1L CSNK1D CSNK1E CSNK1G1 CSNK1G2 CSNK1G3 CSNK2A1 CSNK2A2 DAPK1 DAPK2 DAPK3 DCLK1 DCLK2 DCLK3 DDR1 DDR2 DMPK DSTYK DYRK1A DYRK1B DYRK2 EGFR EIF2AK1 EIF2AK2 EPHA1 EPHA2 EPHA3 EPHA4 EPHA5 EPHA6 EPHA7 EPHA8 EPHB1 EPHB2 EPHB3 EPHB4 EPHB6 ERBB2 ERBB3 ERBB4 ERN1 FER FES FGFR1 FGFR2 FGFR3 FGFR4 FGR FLT1 FLT3 FLT4 FRK FYN GAK GRK1 GRK4 GRK7 GSK3A GSK3B HASPIN HCK HIPK1 HIPK2 HIPK3 HIPK4 HUNK IGF1R IKBKB IKBKE INSR INSRR IRAK1 IRAK3 IRAK4 ITK KDR KIT LATS1 LATS2 LCK LIMK1 LIMK2 LRRK2 LTK LYN MAK MAP2K1 MAP2K2 MAP2K3 MAP2K4 MAP2K5 MAP2K6 MAP2K7 MAP3K1 MAP3K10 MAP3K11 MAP3K13 MAP3K15 MAP3K19 MAP3K2 MAP3K20 MAP3K3 MAP3K4 MAP3K5 MAP3K6 MAP3K9 MAP4K1 MAP4K2 MAP4K3 MAP4K4 MAP4K5 MAPK1 MAPK10 MAPK15 MAPK3 MAPK7 MAPK8 MAPK9 MAPKAPK2 MAPKAPK5 MARK1 MARK2 MARK3 MARK4 MAST1 MATK MELK MERTK MET MINK1 MKNK1 MKNK2 MST1 MST1R MTOR MUSK MYLK MYLK2 MYLK4 MYO3A MYO3B NEK1 NEK10 NEK11 NEK2 NEK3 NEK4 NEK5 NEK6 NEK7 NEK9 NIM1K NLK NTRK1 NTRK2 NTRK3 NUAK1 NUAK2 OSR1 PAK1 PAK2 PAK3 PAK4 PAK5 PAK6 PDGFRA PDGFRB PDPK1 PHKG1 PHKG2 PI4KB PIK3C2B PIK3C2G PIK3CA PIK3CB PIK3CD PIK3CG PIM1 PIM2 PIM3 PIP4K2B PIP4K2C PIP5K1A PIP5K1C PKMYT1 PKN1 PKN2 PLK1 PLK2 PLK3 PLK4 PRKCD PRKCE PRKCH PRKCI PRKCQ PRKD1 PRKD2 PRKD3 PRKG1 PRKG2 PRKX PTK2 PTK2B PTK6 RAF1 RET RIOK1 RIOK2 RIOK3 RIPK1 RIPK2 RIPK4 ROCK1 ROCK2 ROS1 RPS6KB1 SBK1 SGK1 SGK2 SGK3 SIK2 SIK3 SLK SNRK SRC SRMS SRPK1 SRPK2 SRPK3 STK10 STK11 STK16 STK17A STK17B STK24 STK25 STK26 STK3 STK32A STK32B STK32C STK33 STK35 STK36 STK38L STK39 SYK TAOK1 TAOK2 TAOK3 TBK1 TEC TEK TESK1 TGFBR1 TGFBR2 TIE1 TLK1 TLK2 TNIK TNK1 TNK2 TNNI3K TRPM6 TSSK1B TTK TXK TYRO3 ULK1 ULK2 ULK3 VRK2 WEE1 WEE2 WNK1 WNK3 ZAP70
Column: oncotarget-09-13474-s003.xlsx-T-418-Supplementary_Table_S2_Kinase_profiling_of_T-418; oncotarget-09-13474-s002.xlsx-T-474-Supplementary_Table_S1_Kinase_profiling_of_T-474
Caption: CDK19, in enzyme assays (T-474; CDK8/19 IC50 = 1.6/1.9 nmol/L, T-418; CDK8/19 IC50 = **2**)

Genes (381): AAK1 ABL1 ABL2 ACVR1 ACVR1B ACVR2A ACVR2B ACVRL1 AKT1 AKT2 AKT3 ALK ANKK1 AURKA AURKB AURKC AXL BLK BMP2K BMPR1A BMPR1B BMPR2 BMX BRAF BRSK1 BRSK2 BTK BUB1 CAMK1 CAMK1D CAMK1G CAMK2A CAMK2B CAMK2D CAMK2G CAMK4 CAMKK1 CAMKK2 CASK CDC42BPA CDC42BPB CDC42BPG CDK11A CDK11B CDK13 CDK14 CDK15 CDK16 CDK17 CDK18 CDK19 CDK2 CDK3 CDK4 CDK5 CDK7 CDK8 CDK9 CDKL1 CDKL2 CDKL3 CDKL5 CHEK1 CHEK2 CHUK CILK1 CIT CLK1 CLK2 CLK3 CLK4 COQ8A COQ8B CSF1R CSK CSNK1A1 CSNK1A1L CSNK1D CSNK1E CSNK1G1 CSNK1G2 CSNK1G3 CSNK2A1 CSNK2A2 DAPK1 DAPK2 DAPK3 DCLK1 DCLK2 DCLK3 DDR1 DDR2 DMPK DSTYK DYRK1A DYRK1B DYRK2 EGFR EIF2AK1 EIF2AK2 EIF2AK4 EPHA1 EPHA2 EPHA3 EPHA4 EPHA5 EPHA6 EPHA7 EPHA8 EPHB1 EPHB2 EPHB3 EPHB4 EPHB6 ERBB2 ERBB3 ERBB4 ERN1 FER FES FGFR1 FGFR2 FGFR3 FGFR4 FGR FLT1 FLT3 FLT4 FRK FYN GAK GRK1 GRK4 GRK7 GSK3A GSK3B HASPIN HCK HIPK1 HIPK2 HIPK3 HIPK4 HUNK IGF1R IKBKB IKBKE INSR INSRR IRAK1 IRAK3 IRAK4 ITK JAK1 JAK2 JAK3 KDR KIT LATS1 LATS2 LCK LIMK1 LIMK2 LRRK2 LTK LYN MAK MAP2K1 MAP2K2 MAP2K3 MAP2K4 MAP2K5 MAP2K6 MAP2K7 MAP3K1 MAP3K10 MAP3K11 MAP3K12 MAP3K13 MAP3K14 MAP3K15 MAP3K19 MAP3K2 MAP3K20 MAP3K3 MAP3K4 MAP3K5 MAP3K6 MAP3K7 MAP3K9 MAP4K1 MAP4K2 MAP4K3 MAP4K4 MAP4K5 MAPK1 MAPK10 MAPK11 MAPK12 MAPK13 MAPK14 MAPK15 MAPK3 MAPK4 MAPK6 MAPK7 MAPK8 MAPK9 MAPKAPK2 MAPKAPK5 MARK1 MARK2 MARK3 MARK4 MAST1 MATK MELK MERTK MET MINK1 MKNK1 MKNK2 MST1R MTOR MUSK MYLK MYLK2 MYLK3 MYLK4 MYO3A MYO3B NEK1 NEK10 NEK11 NEK2 NEK3 NEK4 NEK5 NEK6 NEK7 NEK9 NLK NTRK1 NTRK2 NTRK3 NUAK1 NUAK2 OXSR1 PAK1 PAK2 PAK3 PAK4 PAK5 PAK6 PDGFRA PDGFRB PDPK1 PHKG1 PHKG2 PI4KB PIK3C2B PIK3C2G PIK3CA PIK3CB PIK3CD PIK3CG PIM1 PIM2 PIM3 PIP4K2B PIP4K2C PIP5K1A PIP5K1C PKMYT1 PKN1 PKN2 PLK1 PLK2 PLK3 PLK4 PRKAA1 PRKAA2 PRKACA PRKACB PRKCD PRKCE PRKCH PRKCI PRKCQ PRKD1 PRKD2 PRKD3 PRKG1 PRKG2 PRKX PRP4K PTK2 PTK2B PTK6 RAF1 RET RIOK1 RIOK2 RIOK3 RIPK1 RIPK2 RIPK4 ROCK1 ROCK2 ROS1 RPS6KA1 RPS6KA2 RPS6KA3 RPS6KA4 RPS6KA5 RPS6KA6 RPS6KB1 SBK1 SGK1 SGK2 SGK3 SIK1 SIK2 SLK SNRK SRC SRMS SRPK1 SRPK2 SRPK3 STK10 STK11 STK16 STK17A STK17B STK24 STK25 STK26 STK3 STK32A STK32B STK32C STK33 STK35 STK36 STK38 STK38L STK39 STK4 SYK TAOK1 TAOK2 TAOK3 TBK1 TEC TEK TESK1 TGFBR1 TGFBR2 TIE1 TLK1 TLK2 TNIK TNK1 TNK2 TNNI3K TRPM6 TSSK1B TTK TXK TYK2 TYRO3 ULK1 ULK2 ULK3 VRK2 WEE1 WEE2 WNK1 WNK3 YES1 ZAP70
Column: oncotarget-09-13474-s003.xlsx-T-418-Unnamed_1; oncotarget-09-13474-s002.xlsx-T-474-Unnamed_1
Caption: CDK19, in enzyme assays (T-474; CDK8/19 IC50 = 1.6/1.9 nmol/L, T-418; CDK8/19 IC50 = **2**)

Paper: PMC5862592
